Paper: PMC12061530
Source: Rummagene, which extracts columns of genes from supplementary tables. Genes are given as human symbols even where the study used another organism, and not in the table's order.

Column: CLT2-15-e70062-s001.docx-0-Antibody
Genes (6): B3GAT1, CCR7, CD27, CD4, CD8A, IL7R

Column: CLT2-15-e70062-s001.docx-1-Antibody
Genes (10): CCR6, CD4, CD8A, CXCR3, CXCR5, IL10, IL17A, IL2, IL4, IL7R
